Paper: PMC11240302
Source: Rummagene, which extracts columns of genes from supplementary tables. Genes are given as human symbols even where the study used another organism, and not in the table's order.

Column: NIHMS2004245-supplement-4.pdf-7-Unnamed_15
Genes (9): AK3, AMPD2, AK1, AK2, APRT, AK6, FUT1, GART, GDA

Column: NIHMS2004245-supplement-4.pdf-14-SLC28A1
Genes (6): SLC28A2, SLC28A3, SLC29A3, SLC29A4, SLC29A2, SLC29A1
